Gene lists read by software from the paper's tables and supplementary files (Rummagene). Names were converted to human gene symbols, whatever the organism studied; row order is not kept.

Genes (10): ATG7, AZI2, G2E3, LAMA4, PLEKHM3, PPP2R5A, RARS1, SLC39A13, SUSD6, TRAF2
Column: main.nxml-Table_1-Gene

Genes (9): AP1G1, AP1S2, AP3D1, CLTC, DAB2, LDLRAP1, TACR1, VAMP7, YWHAE
Column: main.nxml-Table_2-Gene

Genes (676): A4GALT, AADAC, AARS2, ABCA4, ABCC1, ABCD4, ABRAXAS1, ACAP2, ACE, ACKR2, ACOX1, ACSL5, ACSS2, ADAMTS13, ADAMTS6, ADARB2, ADGRD1, ADGRG2, ADNP, AFG2A, AFG3L2, AGTR2, AKAP12, AKAP7, ALDH1A2, ALDH1A3, ALG8, AMN1, ANKFY1, ANKIB1, ANLN, ANTXR2, ANTXRL, AP1G1, AP1S2, AP3D1, APLP2, AREL1, ARFGEF3, ARGLU1, ARHGAP1, ARHGAP15, ARHGAP28, ARHGAP40, ARHGEF10, ARHGEF18, ARHGEF7, ARMC2, ARNT, ARPP21, ATAD5, ATF7IP, ATG13, ATG4A, ATG7, ATL2, ATOSA, ATP11A, ATP2B2, ATP2B4, ATP6V1C2, ATRNL1, ATXN10, ATXN7L1, AZI2, AZIN2, B3GNT5, B3GNT9, BARX2, BBX, BCCIP, BHLHE23, BICD2, BLZF1, BMAL1, BNIP2, BPHL, BRD8, BSG, BST1, BUB1B, C1QTNF12, C1QTNF8, C9, CA4, CAB39L, CACFD1, CALCR, CALHM5, CAPN6, CAPS2, CASC3, CASP2, CASP7, CASZ1, CBFB, CCDC141, CCDC149, CCDC15, CCN1, CCNE1, CD36, CDCA2, CDCA4, CDK14, CDKN1A, CEBPZ, CELF2, CENPH, CENPI, CEP135, CERS2, CFAP69, CGNL1, CHD2, CHEK2, CHL1, CHRDL2, CIAO2A, CIB3, CILK1, CIPC, CKMT2, CLDN1, CLEC19A, CLPX, CLSTN2, CLTC, CNKSR3, CNST, CNTN3, COL11A1, COL14A1, COL1A2, COMP, COMT, CPED1, CPT1A, CREM, CRISPLD1, CSGALNACT2, CSRP1, CYRIB, CYTL1, DAB1, DAB2, DBT, DCLRE1C, DCTN1, DDIAS, DDX20, DENND2C, DHRS7B, DHX37, DIS3, DLX5, DMD, DNAAF10, DNAAF4, DNAJB5, DNAJC10, DNMT3B, DPT, DSG2, DYNC2LI1, DYNLRB1, DYRK1A, DYRK3, E2F7, EDA, EDC3, EEF1AKMT1, EEF1D, EEF2K, EGFL6, EIF2S3, EIF4A2, ELMO2, EML4, EML6, ENO2, ENPP1, ENTPD2, ENTREP2, EPB41L1, ERCC8, ERMARD, EVC2, EVI5, EVPL, EXOC2, EXOC4, EXT2, F2R, F3, FAIM, FAM107B, FAM124A, FAM169A, FAM8A1, FASTKD1, FAT1, FBF1, FBLN2, FBN3, FBXL7, FBXO30, FBXO44, FBXW8, FER, FHL5, FHOD3, FIG4, FLT4, FLVCR2, FOCAD, FRRS1, FSTL4, FUBP1, G2E3, GAB2, GABRA3, GANC, GCLM, GCNT7, GDAP1L1, GDAP2, GET4, GJA1, GJD4, GLCE, GLDN, GLT8D2, GMNN, GNB1L, GPATCH2L, GPN1, GPR146, GPS1, GRAMD1C, GRAMD4, GRIA3, GRIP2, GRM4, GSKIP, GTF2B, GUSB, GXYLT2, HACD1, HDAC4, HDX, HEATR6, HIPK3, HIVEP2, HNRNPA3, HNRNPAB, HNRNPH3, HP1BP3, HRH1, HTR1B, IFFO2, IFNGR1, IFT122, IFT140, IGFN1, IGSF6, IKZF5, IL17A, IL6ST, INPP5A, INPP5E, INTS6, INTU, IPCEF1, IRAG1, ITGB1BP1, JAG1, JAKMIP2, JCHAIN, JMJD4, JPH1, KANK1, KCNG1, KCNJ16, KCNK5, KCNN3, KCNT1, KCTD21, KCTD3, KEL, KHDRBS3, KIAA1549, KIF27, KIZ, KLHDC8A, KLHL15, KLHL24, KLHL31, KLHL40, KPNA2, KPNB1, KSR1, LAMA2, LAMA4, LAMB1, LANCL1, LDB3, LDLRAP1, LHCGR, LHFPL2, LIF, LIN54, LPAR1, LRRC32, LRRC7, LRRC75A, MADD, MAGI3, MAK, MAN1A2, MAP1LC3A, MAP2K1, MAP3K13, MAPKBP1, MARF1, MATK, MB, MBD3, MDM4, ME3, MED4, METTL9, MFF, MGARP, MGP, MID1, MIGA1, MINDY3, MITF, MKS1, MLH3, MME, MMRN1, MND1, MOB3C, MOCS1, MORC3, MORF4L1, MPP3, MRPL42, MYBPC1, MYEF2, MYF5, MYH10, MYO19, MYO1C, MYOZ2, NAA50, NAP1L4, NASP, NCDN, NCK2, NDEL1, NDFIP2, NDUFB1, NDUFS4, NEDD4L, NELFB, NFE2L2, NFU1, NIF3L1, NIM1K, NOG, NOL12, NPC2, NR2C1, NR4A3, NR5A2, NSA2, NSF, NSMCE1, NUAK1, NUBPL, NUCKS1, NUMB, NXN, NYAP2, OAF, OGFRL1, OGN, OIT3, ORC1, ORC2, ORC3, OSBPL10, OSBPL8, OVCH2, P4HA1, P4HA2, PACC1, PACRGL, PAG1, PAM, PAPOLA, PAPPA2, PASK, PBRM1, PCNX1, PCNX2, PCNX4, PCSK7, PDE9A, PDLIM7, PDZD2, PFN2, PGPEP1L, PHB2, PHETA1, PHTF1, PIAS2, PIK3C2G, PIK3CG, PIN4, PIP4K2B, PIP5K1C, PITPNB, PKD2, PKP1, PLA2G4A, PLAG1, PLCB2, PLEKHF1, PLEKHH1, PLEKHH2, PLEKHM3, PLN, PLP1, PMS1, POMT1, POSTN, PPARD, PPARG, PPFIBP2, PPM1D, PPM1E, PPM1L, PPP1CC, PPP1R12A, PPP1R26, PPP2R5A, PPP3CB, PPP4R3B, PRDM1, PRDM15, PRICKLE2, PRKAA2, PRR14L, PSD2, PSKH1, PSMC4, PSMG2, PTAR1, PTER, PTPN3, PTPRS, PXK, PXMP4, QTMAN, RABGAP1, RAD51AP1, RALGAPB, RANBP3L, RANBP9, RAP1GDS1, RARB, RARS1, RBL2, RBM5, RBP7, RCAN2, REXO4, RFTN2, RGS6, RHAG, RHCG, RHOU, RIC1, RIC8A, RLIM, RMI1, RNASEH2B, RNF103, RNF111, RNF170, RNF185, ROBO2, RPL36, RPS19BP1, RPS6KA6, RREB1, RRP36, RTN4, RUBCNL, RUFY2, RUNX3, RYR3, SAA2, SBNO2, SCAP, SCMH1, SCRIB, SCUBE2, SEC22A, SEMA3A, SENP5, SERPIND1, SETD7, SETDB1, SFRP4, SGCG, SH2D1B, SH3RF1, SHC2, SHISA5, SHMT1, SHROOM3, SIAH2, SIPA1L1, SIX2, SKAP2, SLC16A12, SLC2A1, SLC35B3, SLC35G1, SLC37A1, SLC37A3, SLC39A13, SLC41A2, SLC41A3, SLC43A3, SLC45A3, SLC49A4, SLC4A10, SLC4A11, SLC66A3, SLC6A6, SLN, SMARCB1, SMIM5, SMOC2, SMPD4, SMS, SMTN, SNRNP40, SOD2, SOX6, SPECC1L, SPHKAP, SPIC, SPINT1, SPON2, SPP1, SPPL3, SPRY2, SRBD1, SRC, SRFBP1, SS18, ST14, ST3GAL6, STAG1, STAR, STAU1, STC1, STK11IP, STK38, STX7, STXBP4, SUN1, SUSD6, SYNCRIP, TACR1, TAF1D, TAF4B, TAF5L, TATDN1, TBC1D5, TBXA2R, TCF12, TCOF1, TENM2, TENM4, TENT2, TENT4A, TFCP2, TGFBR1, THSD4, TIMP3, TIPE1, TLL2, TMCC1, TMEM200A, TMEM50B, TMEM9, TNC, TNFRSF6B, TNFSF15, TNNC1, TNRC18, TNS4, TNXB, TOMM34, TPD52, TPM4, TPP2, TRAF2, TRAF6, TRAFD1, TRAPPC13, TRAPPC3, TRIM2, TRIOBP, TRIP13, TRIQK, TRIT1, TRMT5, TRPC4AP, TSPOAP1, TTK, TTLL12, TWF2, U2AF1, UBR1, UBR3, UBR5, UBR7, UBXN2A, UCKL1, UFL1, UGGT1, UIMC1, UNC13D, UNKL, USP20, USP28, USP6NL, VAMP7, VEGFD, VPS36, VPS54, VSTM4, VWDE, WASF3, WBP2, WNT11, WRN, XG, XPNPEP3, XPO1, YAF2, YPEL5, YTHDC2, YWHAE, YWHAZ, ZBED1, ZBED4, ZBTB1, ZCCHC10, ZCCHC8, ZDHHC13, ZFHX4, ZFYVE9, ZNF516, ZNF609, ZNRF3, ZWILCH
Column: mmc1.xlsx-Sheet1-Unnamed_10

Genes (590): A4GALT, AADAC, AARS2, ABCA4, ABCC1, ABCD4, ABRAXAS1, ACAP2, ACKR2, ACOX1, ACSL5, ACSS2, ADAMTS13, ADAMTS6, ADARB2, ADGRD1, ADGRG2, ADNP, AFG2A, AFG3L2, AGTR2, AKAP12, AKAP7, ALDH1A2, ALDH1A3, ALG8, AMN1, ANKFY1, ANKIB1, ANLN, ANTXR2, ANTXRL, AP1G1, AP1S2, AP3D1, APLP2, AREL1, ARFGEF3, ARGLU1, ARHGAP1, ARHGAP28, ARHGAP40, ARHGEF10, ARHGEF18, ARHGEF7, ARMC2, ARPP21, ATAD5, ATF7IP, ATG13, ATG4A, ATG7, ATL2, ATOSA, ATP11A, ATP2B4, ATP6V1C2, ATRNL1, ATXN7L1, AZI2, B3GNT5, B3GNT9, BARX2, BBX, BHLHE23, BICD2, BNIP2, BRD8, BSG, BST1, BUB1B, C1QTNF12, C1QTNF8, C9, CA4, CAB39L, CACFD1, CALCR, CALHM5, CAPN6, CAPS2, CASC3, CASP2, CASP7, CASZ1, CBFB, CCDC141, CCDC149, CCDC15, CCN1, CCNE1, CD36, CDCA4, CDK14, CDKN1A, CELF2, CEP135, CERS2, CFAP69, CGNL1, CHEK2, CHL1, CIB3, CILK1, CIPC, CKMT2, CLDN1, CLPX, CLSTN2, CLTC, CNKSR3, CNST, COL11A1, COL14A1, COL1A2, COMP, COMT, CPED1, CPT1A, CREM, CRISPLD1, CSGALNACT2, CSRP1, CYRIB, CYTL1, DAB1, DAB2, DCLRE1C, DDX20, DHRS7B, DIS3, DLX5, DMD, DNAAF10, DNAJB5, DNAJC10, DNMT3B, DPT, DSG2, DYNC2LI1, DYNLRB1, DYRK3, E2F7, EDA, EDC3, EEF1AKMT1, EEF2K, EGFL6, EIF4A2, EML4, EML6, ENO2, ENPP1, ENTPD2, ENTREP2, EPB41L1, ERMARD, EVC2, EVI5, EVPL, EXOC2, EXOC4, EXT2, F2R, F3, FAIM, FAM107B, FAM124A, FAM169A, FAM8A1, FASTKD1, FAT1, FBLN2, FBN3, FBXL7, FBXO44, FBXW8, FER, FHL5, FHOD3, FIG4, FLT4, FLVCR2, FOCAD, FRRS1, FSTL4, FUBP1, G2E3, GAB2, GABRA3, GANC, GCNT7, GDAP1L1, GDAP2, GET4, GJD4, GLCE, GLDN, GLT8D2, GMNN, GNB1L, GPATCH2L, GPR146, GPS1, GRAMD1C, GRAMD4, GRIA3, GRIP2, GRM4, GSKIP, GUSB, GXYLT2, HACD1, HDAC4, HDX, HEATR6, HIPK3, HIVEP2, HNRNPA3, HNRNPAB, HNRNPH3, HP1BP3, HRH1, HTR1B, IFNGR1, IFT122, IGFN1, IGSF6, IKZF5, IL6ST, INPP5A, INPP5E, INTS6, INTU, IPCEF1, IRAG1, ITGB1BP1, JAG1, JAKMIP2, JCHAIN, JMJD4, JPH1, KANK1, KCNG1, KCNJ16, KCNK5, KCNN3, KCTD21, KCTD3, KEL, KHDRBS3, KIAA1549, KIF27, KLHDC8A, KLHL15, KLHL24, KLHL31, KPNA2, KPNB1, KSR1, LAMA2, LANCL1, LDB3, LDLRAP1, LHCGR, LHFPL2, LIF, LIN54, LPAR1, LRRC32, LRRC7, LRRC75A, MADD, MAGI3, MAK, MAN1A2, MAP1LC3A, MAP2K1, MAP3K13, MAPKBP1, MARF1, MATK, MB, MBD3, MDM4, ME3, MED4, METTL9, MFF, MGARP, MID1, MIGA1, MINDY3, MITF, MKS1, MLH3, MME, MMRN1, MND1, MOB3C, MOCS1, MORC3, MORF4L1, MPP3, MYBPC1, MYH10, MYO19, MYO1C, MYOZ2, NAA50, NAP1L4, NCDN, NCK2, NDEL1, NDFIP2, NDUFS4, NEDD4L, NELFB, NFE2L2, NFU1, NIF3L1, NIM1K, NOG, NOL12, NPC2, NR2C1, NR4A3, NR5A2, NSA2, NSF, NSMCE1, NUAK1, NUBPL, NUCKS1, NUMB, NXN, NYAP2, OAF, OGFRL1, OGN, OIT3, ORC1, ORC2, ORC3, OSBPL10, OSBPL8, OVCH2, P4HA1, P4HA2, PACC1, PACRGL, PAG1, PAM, PASK, PBRM1, PCNX1, PCNX2, PCNX4, PCSK7, PDE9A, PDLIM7, PDZD2, PFN2, PGPEP1L, PHB2, PHETA1, PHTF1, PIAS2, PIK3C2G, PIP4K2B, PIP5K1C, PITPNB, PKD2, PKP1, PLAG1, PLCB2, PLEKHF1, PLEKHH1, PLEKHH2, PLEKHM3, PLN, PLP1, PMS1, POMT1, POSTN, PPARD, PPARG, PPFIBP2, PPM1D, PPM1L, PPP1R12A, PPP1R26, PPP2R5A, PPP3CB, PPP4R3B, PRDM1, PRICKLE2, PRKAA2, PRR14L, PSD2, PSKH1, PSMC4, PSMG2, PTAR1, PTER, PTPN3, PTPRS, PXK, PXMP4, QTMAN, RABGAP1, RALGAPB, RANBP3L, RANBP9, RAP1GDS1, RBL2, RBM5, RCAN2, REXO4, RFTN2, RGS6, RHAG, RHOU, RIC1, RIC8A, RLIM, RNASEH2B, RNF103, RNF111, RNF170, RNF185, ROBO2, RPS19BP1, RPS6KA6, RREB1, RRP36, RTN4, RUBCNL, RUFY2, RUNX3, RYR3, SBNO2, SCMH1, SCUBE2, SEC22A, SEMA3A, SENP5, SERPIND1, SETD7, SETDB1, SFRP4, SGCG, SH2D1B, SH3RF1, SHISA5, SHROOM3, SIAH2, SIPA1L1, SIX2, SKAP2, SLC16A12, SLC2A1, SLC35B3, SLC35G1, SLC37A1, SLC37A3, SLC39A13, SLC41A2, SLC41A3, SLC45A3, SLC49A4, SLC4A10, SLC4A11, SLC6A6, SLN, SMARCB1, SMIM5, SMOC2, SMPD4, SMS, SMTN, SNRNP40, SOD2, SPECC1L, SPHKAP, SPIC, SPINT1, SPON2, SPP1, SPPL3, SPRY2, SRBD1, SRFBP1, SS18, ST14, ST3GAL6, STAR, STAU1, STC1, STK11IP, STK38, STX7, STXBP4, SUN1, SUSD6, SYNCRIP, TACR1, TAF1D, TAF4B, TAF5L, TATDN1, TBC1D5, TCF12, TENM2, TENM4, TENT2, TENT4A, TFCP2, TGFBR1, THSD4, TIMP3, TIPE1, TLL2, TMCC1, TMEM200A, TMEM50B, TMEM9, TNC, TNFRSF6B, TNFSF15, TNNC1, TNRC18, TNS4, TOMM34, TPD52, TPM4, TPP2, TRAF2, TRAF6, TRAFD1, TRAPPC3, TRIM2, TRIOBP, TRIP13, TRIQK, TRIT1, TRPC4AP, TSPOAP1, TTK, TTLL12, TWF2, U2AF1, UBR1, UBR3, UBR5, UBR7, UBXN2A, UCKL1, UFL1, UGGT1, UNKL, USP20, USP28, USP6NL, VAMP7, VEGFD, VPS36, VPS54, VSTM4, VWDE, WASF3, WBP2, WNT11, XG, XPNPEP3, YAF2, YPEL5, YTHDC2, YWHAE, YWHAZ, ZBED1, ZBED4, ZBTB1, ZCCHC10, ZCCHC8, ZFYVE9, ZNF516, ZNF609, ZNRF3, ZWILCH
Column: mmc7.xlsx-Sheet1-Table_S7_miRNA-mRNA_pairs_predicted

Genes (488): A4GALT, AADAC, AARS2, ABCA4, ABRAXAS1, ACAP2, ACKR2, ACOX1, ACSS2, ADAMTS13, ADAMTS6, ADARB2, ADGRD1, ADGRG2, ADNP, AFG2A, AFG3L2, AGTR2, AKAP12, AKAP7, ALDH1A2, ALDH1A3, ALG8, AMN1, ANKFY1, ANKIB1, ANLN, ANTXR2, ANTXRL, AP1G1, AP1S2, AP3D1, APLP2, AREL1, ARFGEF3, ARGLU1, ARHGAP1, ARHGAP28, ARHGAP40, ARHGEF10, ARHGEF18, ARHGEF7, ARMC2, ARPP21, ATAD5, ATF7IP, ATG13, ATG4A, ATG7, ATL2, ATP11A, ATP6V1C2, ATRNL1, ATXN7L1, AZI2, B3GNT5, B3GNT9, BARX2, BBX, BHLHE23, BICD2, BNIP2, BRD8, BSG, BST1, C1QTNF12, C1QTNF8, C9, CA4, CAB39L, CACFD1, CALCR, CALHM5, CAPN6, CAPS2, CASC3, CASP2, CASP7, CASZ1, CBFB, CCDC141, CCDC149, CCN1, CCNE1, CD36, CDCA4, CDK14, CDKN1A, CELF2, CERS2, CFAP69, CGNL1, CHEK2, CHL1, CIB3, CILK1, CIPC, CLDN1, CLPX, CLSTN2, CLTC, CNKSR3, CNST, COL11A1, COL14A1, COL1A2, COMT, CPED1, CPT1A, CREM, CRISPLD1, CSGALNACT2, CYRIB, CYTL1, DAB1, DAB2, DCLRE1C, DHRS7B, DIS3, DMD, DNAAF10, DNAJC10, DSG2, DYNC2LI1, DYNLRB1, DYRK3, E2F7, EDA, EEF1AKMT1, EML4, EML6, ENO2, ENPP1, ENTPD2, ENTREP2, EPB41L1, ERMARD, EVI5, EVPL, EXOC2, EXOC4, EXT2, F2R, F3, FAIM, FAM107B, FAM169A, FASTKD1, FBN3, FBXL7, FBXO44, FER, FIG4, FLT4, FLVCR2, FOCAD, FRRS1, FSTL4, FUBP1, G2E3, GAB2, GABRA3, GANC, GCNT7, GDAP1L1, GDAP2, GET4, GLCE, GLT8D2, GNB1L, GPATCH2L, GPR146, GRAMD4, GRIA3, GRIP2, GRM4, GSKIP, GUSB, GXYLT2, HACD1, HDAC4, HDX, HEATR6, HIPK3, HIVEP2, HNRNPA3, HNRNPAB, HNRNPH3, HP1BP3, HRH1, HTR1B, IFNGR1, IFT122, IGFN1, IGSF6, IL6ST, INPP5A, INPP5E, INTU, IPCEF1, IRAG1, ITGB1BP1, JAG1, JAKMIP2, JCHAIN, JPH1, KANK1, KCNG1, KCNJ16, KCNK5, KCNN3, KCTD21, KEL, KIAA1549, KIF27, KLHL24, KPNA2, KPNB1, KSR1, LANCL1, LDB3, LDLRAP1, LHFPL2, LIN54, LPAR1, LRRC32, LRRC7, LRRC75A, MAGI3, MAK, MAN1A2, MAP1LC3A, MAP2K1, MAPKBP1, MB, MBD3, MDM4, ME3, METTL9, MFF, MGARP, MID1, MIGA1, MINDY3, MITF, MKS1, MME, MMRN1, MND1, MOB3C, MOCS1, MORC3, MORF4L1, MPP3, MYBPC1, MYH10, MYO19, MYO1C, NAA50, NCK2, NDEL1, NDFIP2, NDUFS4, NEDD4L, NELFB, NFE2L2, NFU1, NIF3L1, NIM1K, NOG, NOL12, NPC2, NR4A3, NR5A2, NSF, NUAK1, NUBPL, NUCKS1, NUMB, NXN, NYAP2, OAF, OGFRL1, OGN, OIT3, ORC1, ORC2, ORC3, OSBPL10, OSBPL8, OVCH2, P4HA1, P4HA2, PACC1, PACRGL, PAG1, PASK, PBRM1, PCNX2, PCNX4, PCSK7, PDE9A, PDZD2, PFN2, PGPEP1L, PHB2, PHETA1, PHTF1, PIK3C2G, PIP4K2B, PIP5K1C, PITPNB, PKD2, PKP1, PLAG1, PLCB2, PLEKHF1, PLEKHH1, PLEKHH2, PLEKHM3, PLN, PLP1, POMT1, POSTN, PPARG, PPFIBP2, PPP1R12A, PPP1R26, PPP2R5A, PPP4R3B, PRDM1, PRICKLE2, PRKAA2, PRR14L, PSD2, PSMG2, PTAR1, PTPN3, PTPRS, PXK, PXMP4, QTMAN, RABGAP1, RALGAPB, RANBP3L, RANBP9, RAP1GDS1, RBL2, RCAN2, REXO4, RFTN2, RGS6, RHAG, RIC1, RLIM, RNASEH2B, RNF103, RNF111, RNF170, RNF185, ROBO2, RPS19BP1, RPS6KA6, RREB1, RTN4, RUBCNL, RUFY2, RUNX3, SCMH1, SCUBE2, SENP5, SERPIND1, SETD7, SETDB1, SFRP4, SGCG, SH2D1B, SH3RF1, SHISA5, SHROOM3, SIAH2, SIPA1L1, SLC16A12, SLC2A1, SLC35B3, SLC35G1, SLC37A1, SLC37A3, SLC39A13, SLC41A2, SLC45A3, SLC49A4, SLC4A11, SLC6A6, SLN, SMARCB1, SMIM5, SMOC2, SMPD4, SMS, SMTN, SOD2, SPECC1L, SPHKAP, SPIC, SPINT1, SPRY2, SRBD1, SRFBP1, SS18, ST3GAL6, STAR, STAU1, STC1, STK38, STX7, STXBP4, SUN1, SUSD6, SYNCRIP, TACR1, TAF4B, TAF5L, TATDN1, TBC1D5, TCF12, TENM2, TENM4, TENT2, TENT4A, TGFBR1, THSD4, TIMP3, TIPE1, TLL2, TMEM200A, TMEM50B, TMEM9, TNC, TNNC1, TNRC18, TOMM34, TPD52, TPM4, TRAF6, TRAPPC3, TRIM2, TRIOBP, TRIP13, TRIQK, TRIT1, TRPC4AP, TSPOAP1, TTK, TTLL12, TWF2, U2AF1, UBR1, UBR3, UBR7, UBXN2A, UCKL1, UFL1, UGGT1, UNKL, USP20, USP28, USP6NL, VAMP7, VEGFD, VPS36, VPS54, VSTM4, VWDE, WASF3, WBP2, WNT11, XG, XPNPEP3, YPEL5, YWHAE, YWHAZ, ZBTB1, ZCCHC10, ZCCHC8, ZNF516, ZNRF3, ZWILCH
Column: mmc8.xlsx-Sheet1-Unnamed_2

Genes (420): AADAC, ABCC1, ABRAXAS1, ACAP2, ACKR2, ACOX1, ADAMTS13, ADAMTS6, ADARB2, ADGRD1, ADGRG2, ADNP, AFG3L2, AKAP7, ALDH1A2, ALDH1A3, ALG8, AMN1, ANKFY1, ANKIB1, ANLN, ANTXR2, ANTXRL, AP1G1, AP1S2, AP3D1, AREL1, ARFGEF3, ARGLU1, ARHGAP28, ARHGAP40, ARHGEF10, ARHGEF18, ARHGEF7, ARMC2, ARPP21, ATF7IP, ATG13, ATG4A, ATG7, ATP11A, ATRNL1, AZI2, B3GNT5, B3GNT9, BARX2, BBX, BHLHE23, BICD2, BNIP2, BRD8, BSG, BST1, C1QTNF12, C1QTNF8, CA4, CAB39L, CACFD1, CALHM5, CAPS2, CASC3, CASP2, CASP7, CBFB, CCDC141, CCDC149, CD36, CDCA4, CDK14, CDKN1A, CELF2, CEP135, CERS2, CGNL1, CHEK2, CHL1, CIB3, CILK1, CIPC, CLTC, CNKSR3, CNST, COL11A1, COL1A2, COMT, CPED1, CPT1A, CREM, CRISPLD1, CSGALNACT2, CYTL1, DAB1, DAB2, DCLRE1C, DHRS7B, DIS3, DMD, DNAAF10, DNAJC10, DNMT3B, DSG2, DYNLRB1, DYRK3, E2F7, EDA, EEF1AKMT1, EEF2K, EIF4A2, EML4, EML6, ENO2, ENPP1, ENTREP2, ERMARD, EVI5, EXOC2, EXOC4, EXT2, F2R, F3, FAIM, FAM107B, FAM169A, FASTKD1, FAT1, FBN3, FBXL7, FBXO44, FER, FHOD3, FIG4, FLT4, FLVCR2, FRRS1, FSTL4, FUBP1, G2E3, GAB2, GABRA3, GANC, GCNT7, GDAP1L1, GDAP2, GET4, GLCE, GLT8D2, GNB1L, GPATCH2L, GRAMD4, GRIP2, GRM4, GSKIP, GXYLT2, HACD1, HDAC4, HDX, HIPK3, HIVEP2, HNRNPAB, HNRNPH3, HRH1, HTR1B, IFNGR1, IGSF6, IL6ST, INPP5A, INPP5E, INTU, IPCEF1, IRAG1, ITGB1BP1, JCHAIN, JMJD4, JPH1, KANK1, KCNJ16, KCNK5, KCNN3, KCTD21, KEL, KIAA1549, KLHL24, KPNA2, KPNB1, KSR1, LANCL1, LDB3, LDLRAP1, LHFPL2, LIN54, LPAR1, LRRC32, MADD, MAGI3, MAK, MAP1LC3A, MAP2K1, MAPKBP1, MBD3, MDM4, ME3, MED4, METTL9, MGARP, MID1, MIGA1, MINDY3, MKS1, MME, MMRN1, MND1, MOB3C, MOCS1, MORC3, MORF4L1, MPP3, MYBPC1, MYH10, MYO1C, NAA50, NCK2, NDEL1, NDFIP2, NDUFS4, NEDD4L, NELFB, NFE2L2, NFU1, NIF3L1, NIM1K, NOL12, NPC2, NR4A3, NR5A2, NSF, NUAK1, NUBPL, NUCKS1, NUMB, NXN, NYAP2, OAF, OGFRL1, OGN, OIT3, ORC2, OSBPL10, OSBPL8, OVCH2, P4HA1, P4HA2, PACC1, PACRGL, PAG1, PASK, PBRM1, PCNX2, PCNX4, PCSK7, PDE9A, PDZD2, PFN2, PHTF1, PIK3C2G, PIP4K2B, PIP5K1C, PITPNB, PKD2, PKP1, PLAG1, PLCB2, PLEKHF1, PLEKHH1, PLEKHH2, PLEKHM3, PLN, PLP1, POMT1, POSTN, PPP1R12A, PPP2R5A, PPP4R3B, PRDM1, PRKAA2, PRR14L, PSD2, PSMG2, PTAR1, PTPN3, PTPRS, PXK, PXMP4, QTMAN, RABGAP1, RALGAPB, RANBP3L, RAP1GDS1, RBL2, RCAN2, REXO4, RFTN2, RGS6, RHAG, RIC1, RLIM, RNF111, RNF170, RNF185, ROBO2, RPS6KA6, RREB1, RTN4, RUBCNL, RUFY2, RUNX3, RYR3, SCMH1, SCUBE2, SENP5, SETD7, SETDB1, SFRP4, SGCG, SH2D1B, SH3RF1, SHISA5, SHROOM3, SIPA1L1, SLC16A12, SLC2A1, SLC35B3, SLC35G1, SLC37A1, SLC37A3, SLC39A13, SLC41A2, SLC45A3, SLC49A4, SLC4A11, SLC6A6, SMARCB1, SMIM5, SMOC2, SMS, SMTN, SOD2, SPECC1L, SPHKAP, SPIC, SPON2, SRBD1, SS18, ST14, ST3GAL6, STAR, STAU1, STC1, STK38, STX7, STXBP4, SUN1, SUSD6, SYNCRIP, TACR1, TAF4B, TAF5L, TATDN1, TBC1D5, TENM2, TENM4, TENT2, TENT4A, TGFBR1, THSD4, TIMP3, TLL2, TMEM50B, TNC, TNRC18, TOMM34, TPD52, TRAF6, TRAPPC3, TRIM2, TRIP13, TRIQK, TRIT1, TRPC4AP, TSPOAP1, TTK, TTLL12, TWF2, U2AF1, UBR1, UBR3, UBR7, UBXN2A, UFL1, UGGT1, UNKL, USP20, USP28, VAMP7, VEGFD, VPS36, VPS54, VWDE, WASF3, WBP2, WNT11, XG, XPNPEP3, YAF2, YPEL5, YWHAE, ZBTB1, ZCCHC10, ZNF516, ZNRF3, ZWILCH
Column: mmc9.xlsx-Sheet1-Unnamed_2

Paper: PMC11471125
